Paper: PMC4935974 (part 1 of 2)
Source: Rummagene, which extracts columns of genes from supplementary tables. Genes are given as human symbols even where the study used another organism, and not in the table's order.

Column: ncomms12143-s4.xls-TAF15_Destabilized-gene_name
Caption: Supplementary Data 3Stabilized and destabilized genes upon TAF15 or FUS knockdown in human neural progenitor cells
Genes (115): ZNF439, SIPA1, TCERG1, ATXN7L3B, DLST, TOM1L2, SBNO2, ARHGAP11A, PAPOLG, KBTBD8, STRN, ZNF627, ZNF35, ZNF280C, STAG2, BCL2L11, ZNF354A, NUFIP1, UQCRFS1, ERI1, HEXIM1, ZFP14, NOCT, FEN1, ZNF562, PNO1, FOXK1, ZHX3, TMEM200C, ERCC6, BICD2, THAP12, DYRK3, RFLNA, MED7, SENP2, RPRD2, DDX10, UTP14C, TRIM27, MIER2, ZNF830, MTERF3, ZNF548, ZNF800, KIN, SMCR8, PROSER1, STOX2, EPC2, ZNF7, ZNF254, KCTD21, GTPBP3, CCDC126, PPP2R3A, TP53RK, ZDHHC6, ZNF81, ZNF875, GNE, SYNE1, RAPGEF1, TRIM59, NLE1, SRC, MTERF1, TTPAL, NDUFAF5, SLBP, PDZRN3, ZEB2, NDC80, RSF1, RCBTB2, PPIG, BTN2A2, KRCC1, HECW2, POMGNT2, TSLIG3B, OSCP1, CGGBP1, FGD4, BMF, RFWD3, CHAMP1, ZBTB9, WBP1L, TMEM178B, TRIP4, TMEM131L, SPOP, MAP3K11, NAV2, ZNF746, DMAC2, TMEM64, POGK, PLPP3, BRPF1, ZNF69, ZNF568, NUP37, WDR74, EIF1AD, PTAR1, PIK3R4, COQ10A, USP30, ABT1, LEMD2, TOR1A, SURF6, GARRE1

Column: ncomms12143-s4.xls-TAF15_Stabalized-gene_name
Caption: Supplementary Data 3Stabilized and destabilized genes upon TAF15 or FUS knockdown in human neural progenitor cells
Genes (276): SLC3A2, SIK3, PANK2, ASXL2, CHST3, ZNF143, DCK, VPS4B, FIP1L1, TUBGCP5, PABIR1, EBAG9, FRMD6, RAE1, ANKRD54, EMSY, HJURP, ST7, SLC2A1, CPEB2, DEPDC1, ZNF646, C4orf46, CCDC59, FASTKD2, SART3, COP1, TRIM71, RHOB, TST, INO80C, PHACTR2, RNF19B, TANK, CTDSP1, NSRP1, NR2C2AP, THBS1, PHRF1, POLR1C, ZBED8L, NOB1, ARNT, AOPEP, CENPL, DDX24, DAPK1, MOSPD1, ZNF697, GTPBP4, HIVEP1, EXOSC9, BAG2, C15orf40, AKIRIN2, DCAF4, H2BC12L, TRIM39, CLN8, LIF, USP22, AAR2, NFE2L2, RGS3, CWC22, ZNF626, ZNF202, BNC2, BOD1L1, DNTTIP2, TFIP11, STK17A, TIMM9, SAP30BP, ARSJ, SLC15A4, COX10, ATG4D, SYNC, SMG8, GADD45A, CDC25A, C18orf21, SLC38A7, TENT4A, CBX6, NPHP4, PRDM10, DCAF5, KIF26A, ACBD3, TMEM185A, VCPKMT, EFNB1, MED23, COG3, ALKBH8, CCDC8, RIC8A, UGCG, FAM111B, HSPA14, GCNT2, HBP1, ANKRD1, ZNF512B, IMP3, ZNF275, DGKI, ERF, ZBTB22, PLK1, MAP3K3, GPD2, PFKFB3, ARFGEF2, BAG4, SOCS5, FOXP1, NOVA1, TNFRSF12A, RIC1, TEX264, TUFT1, SMURF2, ZNF624, CHIC2, GOLGA5, HELQ, KLF7, CDCA4, NKAP, ZNF655, RAP2B, C2orf42, NUP160, ZNF513, GABPB1, TATDN2, SEPHS2, TOMM70, ALKBH1, DPF2, URB1, LIG4, FNDC3B, RTN4IP1, NEURL1B, MAP3K1, ZBTB6, RNF6, BMS1, ZFYVE27, SMARCAL1, REST, KLHL22, ERCC6L, UBE3C, ZSCAN25, F2RL1, ZNF530, HK2, NAV3, NET1, SLC2A3, SLC2A14, NRP2, BRAP, METTL16, COA7, LEO1, TMEM242, ZNF480, JRKL, BLOC1S2, LHFPL2, ZMYND8, CDK7, ZNF813, MBD4, EGLN2, BYSL, DBR1, ATG4A, SNX11, PTPRK, PTX3, EXO1, NSUN3, ZNF766, WDCP, CCNG2, C21orf91, DAB2, TMEM177, ZNF133, ZFYVE9, MICAL3, ATG16L1, EDC3, ZNF10, RAD54L, TMEM18, E2F3, RNF4, PPP1R12A, CHMP7, GPN2, TTLL4, MEGF9, MEF2A, GPAA1, DHX32, CDK5R1, GRK5, PTP4A1, MYO9A, ATF1, RPS6KA2, DPH1, TXNDC11, H2BC13, NAA30, TANC1, LRP12, TRMT44, PEX13, SOX4, SLC61A1, AGFG1, TMEM201, SNX9, TMEM60, PCGF1, ADIPOR2, R3HCC1L, FLRT2, TBL1X, ZKSCAN2, MCC, TSHZ1, MOCS1, POLA2, STC2, CCDC137, DLC1, SAP30, BAG5, TMEM41A, MAP3K2, ZNF286A, WDR44, SPTY2D1, AMOTL1, MOB2, NDEL1, SLC25A32, MRTFA, IGHMBP2, ZNF787, HCCS, NRF1, RP9, NCKAP5L, MEPCE, GTF3C4, PRRC1, RRAGA, COG2, ZNF587, DDX55, USP13, MAN2A1, TLCD3A, SACM1L, ZNF587B

Column: ncomms12143-s4.xls-FUS_Destabilized-gene_name
Caption: Supplementary Data 3Stabilized and destabilized genes upon TAF15 or FUS knockdown in human neural progenitor cells
Genes (38): TMEM178B, ZNF19, ZFP14, ZNF329, SYNE1, PRP4K, OSBPL6, FAM13A, TEX10, KLHL11, NBPF11, OTUD1, PYGO1, NUP50, TP53RK, NUFIP1, ABLIM1, TCERG1, PKNOX2, EIF1AD, ZNF182, ZNF562, KIF18A, ZNF773, ZNF525, RNF146, ZNF2, ZNF800, TRIM27, ZNF737, DYRK3, LMCD1, ZNF486, RSF1, OGA, ZNF7, CCDC102A, ZNF823

Column: ncomms12143-s4.xls-FUS_Stabalized-gene_name
Caption: Supplementary Data 3Stabilized and destabilized genes upon TAF15 or FUS knockdown in human neural progenitor cells
Genes (317): SLC25A32, METRNL, NOD1, ZNF622, TUBGCP5, WTAP, URGCP, SIK2, TRAF4, AFG3L2, MECOM, BTN2A1, NEDD9, PUS3, WNT5B, ZNF672, YWHAG, ZBED6, FIP1L1, FPGS, C2orf69, ANLN, MAML3, PSMD12, DAXX, FASTKD2, JAG1, RRS1, ZSCAN2, SH3BP2, JADE1, B3GNT2, TRIM71, GXYLT1, DDX56, DISC1, MRPL17, LCORL, ZNF286A, FBXL3, TRIAP1, ARID3A, FMN1, NPLOC4, AURKA, STRA6, GOLPH3, SENP5, ABRAXAS2, ZNF343, GOPC, TUT7, AMBRA1, DOK1, PRKAG2, BAG2, ITGA2, DUSP7, AGFG1, IMP3, SRSF6, FNDC3B, LIG4, COA7, DBR1, MAP3K2, TLE3, MEX3C, ADIPOR2, TMEM60, AAR2, ELF1, ZNF226, MEPCE, RYBP, PNP, C6orf47, MCM9, CNNM2, ZSCAN16, CDC25A, NKIRAS1, TNS3, PIM1, GPAT4, ZBTB26, DDX60L, CALCRL, PISD, FST, PHACTR2, SESN1, CHIC2, ZNF143, LRIG3, EPHA4, SEPHS2, ATL2, CCNG2, INSYN2B, CPEB4, POLA2, FBXO30, ZSCAN29, USP12, ZNF583, CPT2, WNT5A, PSMC6, MRPL36, RAB12, NLE1, UBE3A, CTBP2, ELAVL2, PALS1, FBXO28, ZDHHC5, MAP3K1, BYSL, PANK3, SOCS5, RTN4IP1, FLRT2, FXR2, MRPS31, NCK1, UTP3, TRIM24, TMEM179B, FOSL2, RUSC2, ETV3, STK17B, EME1, CAB39, TBK1, PHF23, IRX2, ACKR3, RNF4, GAPVD1, TMEM131L, CXXC5, SMURF2, ZNF202, DLC1, SOX11, GPN2, KLF10, PIK3CA, FOXP1, UTP18, TRIM26, AP5Z1, ZBTB14, SACK1D, VCPKMT, LYAR, TMEM41A, FBXO33, ALG2, BCL10, UTP25, SMAD4, SACS, KDM6A, EED, PTEN, ADORA2B, ZBTB2, YTHDF3, LHFPL2, GFER, GOLGA5, IRS1, WDR47, TMEM203, ZSCAN25, ZNF710, BAG5, EXOSC9, CLN8, SDE2, SLC25A17, HBP1, FRMD6, RBM7, ZCCHC24, PHF20, LSM12, FKBP15, ZNF496, PANK2, GEMIN4, NSRP1, PDE3A, MAP4K3, DDX55, IKZF2, ZNFX1, PDGFB, SYT1, THBS1, SIRT1, PTP4A1, NCOA3, VPS18, STK17A, SMG8, CLMN, MIMS1, FAM117B, ALKBH1, NCAPG, TST, MCC, ZNF697, NSUN3, TYSND1, FAM76A, BRF2, SH3BP4, BNIP2, PNRC1, HSPBAP1, MIER1, PDCD10, WDR7, ATG16L1, RIC1, CSTF2T, THNSL1, LZTS1, EFNB1, LRP12, MRPS30, ZNF395, AEBP2, DDIAS, EDC3, ANKIB1, DDA1, RGL1, RPUSD4, SLC3A2, CDCA4, DAPK3, NDUFAF6, N4BP2, ZNRF3, LRRC42, KLHDC10, REST, CDK7, BFAR, TNFRSF10B, NUP98, SLK, MFHAS1, RAB23, OTUD7B, ARF6, MAN2A1, VCF1, DAZAP1, CTDSPL, ALKBH8, ANKRD40, KLF7, GFOD1, ZBTB38, CNST, USP53, ST3GAL4, TCF4, ZNF420, EFNB2, HERPUD1, PLEKHG3, FHIP2A, FZD7, BCOR, RASA3, LDLR, MACIR, RAF1, EMC8, KCTD9, GTPBP4, EIF3A, NAA38, DNAJC6, CCNT1, CHMP7, SHOC2, AMOTL2, USP20, POLR1C, PRR14L, EXT1, TIGD7, PANX1, NOL8, TANC1, ZNF555, TSTD2, CCDC137, DIPK2A, THAP7, LIN28B, MALSU1, NAV3, AIMP2, RHOB, ACBD3, ABHD17B

Column: ncomms12143-s7.xls-TAF15-gene_name
Caption: Supplementary Data 6Significantly differentially expressed genes upon TDP-43, FUS, TAF15, or FUS+TAF15 knockdown in human iPSC-derived motor neurons
Genes (124): ANXA1, SYNPR, TRH, CD44, GJA1, ACTG2, TCIM, ENTPD7, ADAMTS16, IL11, GNG12, CXCR4, TRIM22, TAF15, C1QTNF3, DSP, SKAP2, ACTC1, ACTA2, RPRM, MFGE8, SAMD11, FBN1, CALD1, FOXA1, RRBP1, FKBP10, WLS, FSTL1, BORCS7, TPM2, AHNAK, NR6A1, GPX8, GLIPR1, RASGRF2, IGFBP4, SERPINH1, DAAM2, CCL2, FAM114A1, SLC39A8, FRMD6, KRT18, ITGA5, NT5E, FERMT2, ARL2BP, ATP2B2, BDH2, ELL2, LUM, LDLRAD4, CNN1, MSRB3, RAB15, ITGA2, TMED8, TGFB2, VPS53, F13A1, TAGLN, F2RL1, LAPTM4A, COL4A1, TAP1, COL12A1, SPP1, UVSSA, LRATD2, RSPO2, UACA, EMILIN2, OAT, CAVIN1, GREM1, MYOF, MYL9, NEB, LOX, IGFBP3, INHBA, CD200, FBL, COL11A1, ANO4, IL32, MICAL2, H4C2, SPRY4, AJUBA, TEK, COL4A5, ARPC3, CDKN2B, COL5A2, FSTL3, DKK2, LAMC2, CXCL5, ANKRD1, NPPB, GASK1B, GNB4, LIMA1, EDN1, MYH9, CASP3, HLA-B, SHROOM3, BMP6, MGAT4B, PWWP3B, KRT8, PMEPA1, TPM1, SPARC, COX7C, IGF2BP3, LBH, HSPA2, DSEL, RAB32, HMCN1

Column: ncomms12143-s7.xls-TDP-43-gene_name
Caption: Supplementary Data 6Significantly differentially expressed genes upon TDP-43, FUS, TAF15, or FUS+TAF15 knockdown in human iPSC-derived motor neurons
Genes (982): ABCB1, PALLD, JDP2, CHST3, ANO3, EBF3, CCNA1, POLR3A, CNIH2, C5orf34, LMO1, FILIP1L, VPS51, CSDE1, SGTB, COMMD2, EDN1, RPP25, CRISPLD1, NEK7, ALDH18A1, GJA1, NELL2, SMIM13, HSPA2, WDR82, DTX3L, BMPR1B, HDIP1, ANKRD30BL, PRSS12, MKI67, MTTP, PTPRK, FNDC3B, COL4A2, COL5A1, LDB2, PRC1, FKBP14, DIO3, SST, SH3BGRL2, ADAM19, PTPRB, HMCN1, IFFO2, ADRA1A, CFAP70, SLC13A3, IGFBP2, SERP2, DEPDC1, UBE4A, NAP1L5, KIFC1, MYO1D, NWD2, CXADR, NDUFS4, DSEL, SEMA4A, GLIPR2, MEF2C, CCDC15, ANKRD50, FOXJ1, SPON2, PROS1, DSG2, ADSS1, ATP2B2, ITIH5, LRRC17, PLXNA2, SEMA4D, NCAM2, REEP1, AMIGO2, SMU1, SEMA4C, MYT1, OLFML3, PMP22, FRMD6, EGF, RMI2, TANC1, MNMIP1, CAV1, CSGALNACT1, TARDBP, CLEC18B, SEC24D, RUNX1, TLL1, WHR1, PAMR1, GPRC5C, GNG12, CPTP, CENPF, POSTN, AP2B1, TMEM123, PLEKHG1, ILDR2, LRIG3, ASPM, FCGBP, HAS2, ACTC1, OCA2, PLD1, FLNC, SKA2, LTBP2, SLC35B2, CCN1, LIF, SERPINH1, DACT2, TUNAR, TMEM151A, CDHR1, FZD5, ERICH5, YBX2, F11R, MPST, PDGFB, HLA-A, TMEM176B, NKIRAS2, CARHSP1, CHRNA6, H3C12, TLE3, LRAT, FLNB, PARP14, XXYLT1, RCOR2, ETS1, GRIA2, FAM43A, ADAM11, PLPP1, TNS3, CCNB2, C5, NUAK2, YIPF5, GSN, TNFRSF12A, PDGFD, ITGB1, NOX4, HBB, FKBP9, CACNA1D, TPM1, RPRM, TNFAIP1, GNB1L, ARHGAP36, ARSG, KSR2, SEC63, EOGT, PRSS35, SAMD4A, C1QTNF3, PADI2, CDCA7L, TACC3, PDE8B, LGR4, MYLK, CSRNP1, FGFR3, COL21A1, PRMT6, SLC2A14, CLN5, HSDL1, COL1A1, CDH9, TTYH3, FREM2, ADGRG1, RFTN1, SKIC3, H3C2, SEMA3D, YBX3, AKIRIN1, GBP1, PCDH15, ADAM12, QRICH2, GAP43, FRAS1, GPX8, GLIPR1, GASK1B, CNTNAP3B, CXCL12, BMP6, MRC2, TSPO, STRIP2, CDK2, ADAMTS6, SLC4A8, CREG1, E2F1, NIBAN2, SPOCD1, MGAT4C, ENC1, GPKOW, AFAP1L1, H2AC19, HJURP, ACTN1, MCAM, PLAT, GINS2, YES1, DNMT3A, CDC42EP1, KRAS, CALHM5, LURAP1L, CCDC28A, CIMAP3, MT-ND6, TAX1BP3, PCDH1, H2BC17, PHLDB2, TMEM45A, ITGA6, SPATA13, SYNGAP1, ASIC2, KHSRP, ARHGAP28, UGT8, VPS53, ARMH4, NQO1, STRADB, SCRG1, AZIN1, HERC6, H3C8, CDKN2A, SDC2, LRATD2, GM2A, CYYR1, PSKH1, CFI, ADI1, NIPSNAP3A, SLFN12, ZNF778, PTPN2, STXBP6, CNIH1, MINK1, ADAMTS9, TM7SF3, SLC16A6, TLL2, RAP1B, SYNJ2, ANO4, TDG, CAMK4, ALPK2, CYB561, IL1RAP, TRAM2, KDR, PBK, ADAM17, SPSB1, TMEM117, HFE, MED24, H3C7, RGS16, CDH4, LEPR, CALD1, FERMT2, LAMC2, DDX60L, S100A16, ELL2, GABRA3, H3C15, LUZP2, ARHGAP29, DPPA4, FZD6, TMEM183A, GSTM4, LAMA2, LAPTM4B, LDLRAD4, GADD45G, NSG1, LOXL1, LIMA1, USP46, MYBL2, NACC2, COL1A2, UBE2C, BICC1, ARPC3, NPC2, ANO2, CLEC18C, PRRX1, SHCBP1, RP2, SUSD5, CD83, BMPER, ANKRD29, RNASEH2A, FAT1, CYTL1, FABP7, MYL9, FN1, PSMD5, CNGA3, MMP10, HDHD2, GALC, BMP1, ELK3, HRK, H2AC18, BCAR3, DUSP6, CAMKV, CFC1B, CASP3, LIN7C, ADD1, IQGAP1, ZNF783, MXRA8, PRRC2B, EIF2A, HS3ST1, PDE3A, COL8A1, BAMBI, ADA, RBMS3, GRIK3, CAVIN1, MARCKS, SYNPO2, HHIP, THSD4, ADAMTS15, NRAS, GRIA1, TRIM62, LOXL2, BMF, CDH6, CALCA, GSTO1, MAMDC2, SLCO5A1, EMC8, ARMC3, CASP7, CXCL1, ARL4C, S100B, RASGRP1, PLA2G6, MAP3K7CL, PLOD2, KIRREL2, SLC7A11, CCDC90B, ADSS2, SUSD4, LRFN2, SV2B, SVOP, TCEAL4, KDM4A, COL5A2, SEZ6, DLK1, EMP2, ARPC1B, ADGRG6, ANKRD18B, CLDN6, ENO1, TNC, F2RL1, KCNE4, KPNA5, MUC19, ZCCHC24, ISG15, ID3, SCMH1, FIBIN, MID1, IER3, CISD1, MYBL1, CACFD1, COL2A1, BAK1, AHR, WNT5A, SPHKAP, CHODL, CEMIP, EMC10, RAB14, PMEPA1, ITGAV, PTPRG, LEMD1, MAN2A1, WFDC1, CFH, PCP4, NECAP1, UHMK1, CPT1A, CDKN2B, TGIF1, SFT2D2, EPS15, FSTL3, COL3A1, LCP1, CSRP2, JHY, EPHB4, PIK3R3, ADAMTS5, ABCC4, BAHD1, DUSP10, NID1, SCN7A, TRANK1, CRHBP, BABAM2, RMND5A, APAF1, SERPINE1, MGAT4B, RASGRF2, LPL, ESRRG, GNAQ, PLS3, CACNA2D3, COX7C, FOXM1, HTR7, LOX, PRICKLE1, KCNA1, VRK2, MYOM2, SIKE1, GEM, ADAMTS1, RETSAT, FOXA1, POU3F1, PAPPA, DLGAP5, ARPC5, DAZAP2, RNF130, GADD45B, IER5L, FSTL1, ACTA2, PSAT1, H3C10, DRP2, AP1AR, BEND4, TNFAIP3, NR6A1, RRM2, SYN2, COL6A2, ADAM15, NTNG1, TIPRL, ANP32E, PAG1, GAREM2, ULBP2, PTN, YIPF6, CAPG, CXCR4, S1PR1, VWC2L, PPP3CA, SKAP1, MIS18A, MRFAP1L1, MB21D2, TUSC1, TTYH1, CYB5A, PSMC3, MDFI, COL14A1, NEFM, TMEM62, PDLIM3, IGDCC3, MAP7, RND1, TMEM176A, POLR1D, GLI2, PLP1, TAGLN, TMIE, BTRC, SLC1A2, TAFA2, ARMC10, ADAMTS18, MCM10, CFAP43, PXDC1, CHST8, CDH20, ANXA5, RTL1, ADAMTS16, SNX3, SNW1, SNAI2, PEX26, RAB21, NPTX2, MYO1E, ALDH1A3, AP3D1, BDNF, THBD, FGFRL1, TCF4, PTBP2, PIEZO2, PLXND1, CYBRD1, BASP1, JAKMIP1, DCAF15, DIRAS3, GPR50, PPM1H, PPP1R14C, STK26, DKK1, STARD13, DOK6, TM4SF1, FBN1, HIF3A, TUBB6, DSC3, APOE, CELSR1, SERPINB8, PPP4R4, NEU1, COMMD7, GAS2L3, DAAM2, GPC4, ZNF512B, TMEM97, ANKRD1, DKK2, ODAD3, RAI14, CLDN11, HRH1, PROM1, NUAK1, ARSJ, H2AC4, UBE2Q1, PRTG, BICD2, FLNA, PRKCZ, CALCB, IGFBP4, KRT7, PMAIP1, TFDP1, NCBP2, DPP7, ACTR2, SHISA2, CCN2, HAPLN1, MMP2, FBN2, DISP2, PPIC, TMEM98, SOCS2, NUF2, CKAP4, NCOA4, CNTNAP5, ARAP2, BLMH, ANXA3, KIAA1755, SSTR1, NXT2, CMTM6, EXT2, UACA, FGF1, LGALS1, IQGAP3, CPNE7, ANLN, HMGA2, NIPAL3, SAMD11, OXTR, TMEM106C, CCND1, MGAT1, TIFA, NKX6-2, CNTNAP3, SOX13, FZD1, DPYD, PDGFRB, TFRC, CLEC18A, AHNAK, TP53I3, WLS, RNF14, IFI16, PROCR, KIF2C, CRLF1, SP100, RPL24, SLC25A13, TRIAP1, CALB1, PRLR, BDH2, LYNX1, PPP1R37, C8orf33, PDGFC, NUP210, E2F7, CLDN1, DAP, CDC20, SHH, LRRIQ3, STK17B, PLCXD2, SLC1A5, PTPRF, COQ9, ERBB3, PPP4R1, KNL1, C1QL4, ADAMTS12, RAB31, NEDD9, DSTYK, GNB4, PDE5A, FBLN7, CTNNA1, FSCN1, KCND3, C14orf39, RABL6, SULF1, ITPRIPL2, PSTPIP2, CPOX, TGIF2, IGFBP7, PRSS23, H1-5, SLC30A1, DLG3, SLC17A8, PIPOX, KRT19, PEG10, CTDSP1, COL18A1, BCL6, COL4A5, SFRP2, POLE, CLIC4, EVA1B, BRMS1L, CCDC43, FKBP5, AP1S2, MAF, PTGFRN, RSPO2, EVA1A, SLC16A4, FHL2, ERMAP, IGFBP5, MYH14, INHBA, GRAMD2B, PSMA4, CPLX1, MFAP2, HTRA1, KIF20A, LIMS1, LRP10, SULT1C4, IL11, CROT, IGFBP3, NIBAN1, CD200, SLC2A3, FANCE, HMGCS1, ITGA1, CYP27C1, MICAL2, CPNE8, RFC3, CDH11, PAPSS1, SEMA3C, GLIS3, TPM2, FGFR2, DDX5, CCND2, RNF144A, PDCD4, SLC2A12, FNIP2, CILK1, RNF182, DNASE2, YPEL2, NFKBIZ, OLFML2A, PPP1R14B, PRR11, MFAP5, CBL, CCL2, MMP14, WWTR1, ZNF385D, EMILIN2, CFC1, SLC12A5, NFYC, PRKCE, SYTL4, LAPTM4A, DUSP4, CHRNA4, NIPSNAP3B, SRRT, JAK1, IMPACT, HOXB9, BHLHE40, PTHLH, RAB3C, CST3, MAOB, COL22A1, COL4A1, LGI2, LTBP1, NXPE3, JUN, FSAF1, RPL15, KIF14, TLR4, HAPLN3, THBS2, JADE2, PDIA5, CXCL5, CXCL8, HEY1, PRIM1, CDK6, OTULIN, NHLH2, ID1, NOL4L, SH3BP4, SOHLH2, CD109, KIF1C, IMP3, CCHCR1, CSDC2, MRPL35, RCC2, FAM234B, KIRREL1, TAF13, IRX3, TGFB2, SSB, ZNF469, RACGAP1, BTF3L4, KICS2, NPPB, PTTG1, DCLK1, SEMA5A, ARSI, ST6GALNAC3, MXRA5, CHN1, TMSB15A, SEZ6L2, CCNA2, CFP, L3MBTL4, ITGA5, FGD5, ZNF687, CEP55, ADCY2, ITGB5, MSRB3, RPS4Y1, RPS6KB1, TSPYL2, ANTXR2, UBE2Z, NUSAP1, GPR26, AXL, KPNA3, ARHGEF5, SLC7A1, JPH2, DPYSL5, S100A11, SFRP4, LRRC66, ME1, CDK1, BLM, PLK2, MED12, RBM24, SGMS2, CERK, PTP4A1, AGPS, MCM6, CTHRC1, SLC16A1, SLC1A3, RPL29, COL11A1, CDC25A, PIMREG, PTPRZ1, BUB1, COL12A1, UPP1, FAM124A, FANCG, LHFPL6, SPARC, MEST, HMGB1, GABRE, HBEGF, TNFRSF19, SYTL5, NAA50, PDLIM5, TMEM169, TGFBI, ACTG2, MRPS27, ALDH1L2, TRAF5, C4orf50, SELENOM, KATNAL1, NEB, MOAP1, IL4R, CASP6, PLPPR5, GALNTL6, MICA, ENOPH1, DOCK10, TOP2A, CSRP1, PDPN, H3C14, NCMAP, PABIR2, NKD1, RHOJ, LPCAT2, LIPG, SLC6A15, THBS1, SYNPO, PROSER1, STC2, IL32, H3C4, GREM1, PCGF5, DACT1, EPS8, EIF5, ITGA11, PLPP4, MAP1A, DMRTA1, H2AC11, ARL5B, IGSF3, CNN1, LOXL4

Column: ncomms12143-s7.xls-FUS-gene_name
Caption: Supplementary Data 6Significantly differentially expressed genes upon TDP-43, FUS, TAF15, or FUS+TAF15 knockdown in human iPSC-derived motor neurons
Genes (463): KDR, LDLRAD4, NDUFA1, ABCB4, H4C2, FLNC, MTMR10, CCND2, PLOD2, DRP2, HBB, PIK3AP1, COL22A1, PYGL, RAP2B, H1-1, HSPG2, EDN1, SLFN12, SULF1, MFGE8, ADGRG6, SPARC, EPHB6, MARCKS, NDRG2, LIN28A, FN1, RELN, RNF182, GNB4, FUS, SLC2A12, OGT, ST13, F2RL1, TAGLN, VAPA, GRM5, TUBB6, TMEM200A, OGA, TLL2, C1QTNF3, LIF, GJA1, RASGRF2, TRAPPC6B, HEG1, COL4A5, PHLDB2, SLC6A1, LOXL2, CXCR4, FBN1, GPR50, CRB2, GPM6A, FRAS1, SHROOM3, SNCA, EMP1, NOTCH3, COL4A2, DPPA4, ITM2C, COL5A2, FRMD6, ANXA4, HAPLN1, SCPEP1, CDKN1A, SCN7A, DOCK1, CASD1, LTBP2, CD99, PLP1, PDGFC, DDX18, MAP3K20, IGF2, GPRC5C, COX7C, BEX3, TPM2, PROM1, AHNAK, ELF1, TSPAN6, GDF15, ITGA1, HAPLN3, EVA1A, ACAA2, LAPTM4A, SEC61A2, DCDC2, FZD6, ERICH5, PPP1R2, SLC16A6, H3-5, SLC18B1, LRP10, PTHLH, UBE3C, CALD1, CCN1, ACTN1, STAT4, PDPN, TRIM22, TGFB2, AK4, TP53INP1, PRSS35, GCAT, PHF21B, SHISA2, FOXA1, CCN2, GLIPR1, GLIS3, NR6A1, SPHK2, CTNNB1, EPHB4, BMF, CRHBP, NEDD9, TFPI2, ELL2, MAP2K6, SAMHD1, HCN1, TYW3, HSPB8, TNC, MEST, TH, PARP14, TGFBR1, TCEAL7, ITGAV, SVIL, MMP2, TNS3, KCTD20, ZDHHC7, SPATA18, INHBA, SMAD9, SLC25A3, KRT18, LITAF, ACTA2, DSEL, TEAD2, GRIN3A, MYOF, TNFRSF19, H3-3B, FABP7, HEPH, SVEP1, COL6A2, LTBP1, KDELR3, ANO2, BAMBI, GSTM1, MVP, ADAMTS12, LAMB1, TPX2, CADM1, COL2A1, CALB1, SAMD4A, S1PR3, DSG2, DYNLT3, GNG12, ANGPT1, CCDC8, SMAD3, GSTM2, JCAD, NADK2, SYNJ2, GPC4, CBLN2, LOX, PLIN3, CLEC18A, POPDC1, PLAT, MFAP3L, MFAP2, LYPD1, KLF13, TP53I13, ELMOD2, AKAP13, PLEKHG1, TIMP3, NTN1, IGF2BP3, STC1, PPIC, FDXR, ADAMTS6, CPSF2, PRR27, BDH1, RHPN2, ID3, SAMD11, FOXO1, NGEF, CAV1, EMP3, ARL10, NKAIN4, CAVIN1, PCSK1, CCND1, DCHS2, PDE3A, PMAIP1, HMCN1, PAPPA, MXRA5, VPS53, DSP, ARHGEF28, DSC2, SLC2A13, EPHA2, WEE1, SDC2, KRT8, VRK2, MAOB, WSB2, FSTL1, MTTP, TMEM198, TMEM123, LRIG3, TGFBI, PAMR1, LRATD2, ADAMTS15, MYL9, ITGA5, NOTCH2, MAF, PDGFRB, SNX16, FAS, FAM234B, SVIP, ELOVL4, TCTA, TGIF1, PRR5L, NPPB, IL11, PTPRK, SLC16A1, CXCL5, BTN2A2, DPY19L1, TPM1, WNT5A, JAM2, ETS1, ID1, BHLHE40, FAM114A1, ZNF28, EIF4EBP2, GPX8, RAB32, RABL6, MAP2K4, MMP14, CD44, ID2, STK26, EGF, LPAR6, BDH2, NPTN, ADAM11, TMEM98, TNFRSF12A, ILDR2, TBPL1, CD109, WLS, BMP6, COL27A1, GAS7, WARS1, CLEC18B, AP2B1, TMTC1, MYT1, QPCT, UBQLN2, SERPINE1, CTHRC1, RIMS3, TP53I3, PRKAR2A, ITGB5, STK17B, DKK2, CCL2, COL5A1, ANXA1, S100A11, PTPRB, PROCR, AKAP5, RRAGC, DSC3, GLIPR2, COL4A1, SPRY4, IL32, CALU, SYT17, ANXA5, TFRC, HDAC9, GFPT1, CASP3, FEZ2, HSPA2, SULF2, PDLIM3, FILIP1, COL11A1, UNC5B, MGAT4B, YBX3, RAB9B, ADAMTS16, ANKRD1, PI15, LOXL1, ATP13A3, EML6, HSPB1, PALLD, HLA-E, HLA-B, MDFI, MAP7D3, FHL2, PAM, TMEM35A, SNX3, MSRB3, ENC1, P3H2, WWTR1, LIMS1, DYRK4, NOLC1, AXL, MTURN, COL1A1, PACSIN3, HECA, LAMB2, NARF, FKBP10, CLEC18C, DUSP4, METRN, COPRS, PDCD4, PALMD, ADAMTS18, RAP2A, TAP1, FST, KCNK9, KHDRBS2, BMP1, NNMT, FBN2, PXDC1, MID1, NENF, TBC1D1, ARHGAP29, IL13RA1, RFTN1, THBS1, LMCD1, GSN, ARPC3, EMILIN2, NUP50, AMIGO2, DACT2, CDK2, GNB1, IGFBP4, SEMA3D, FAT1, LAMA2, LAYN, NAP1L3, CDKN2B, FCGRT, GASK1B, VIM, DAAM2, PMEPA1, AJUBA, TM4SF1, PLAG1, RGS4, CYTL1, FGFRL1, CHRNA6, UTRN, GPATCH2L, CNKSR3, PPP1R2B, MRC2, NRK, ROBO3, CAPG, ABCA13, SDCBP, COLEC12, COL7A1, BMP7, TEAD3, PRSS23, CHMP5, PPP1R14C, TARS1, CEP19, APOE, SLC12A4, SEL1L3, ANO4, CYP27C1, PTGIS, NFIA, EMP2, LAMC2, GCH1, COL12A1
